Paper: PMC3987940
Source: Rummagene, which extracts columns of genes from supplementary tables. Genes are given as human symbols even where the study used another organism, and not in the table's order.

Column: JIR2014-923135.pdf-2-Unnamed_0
Genes (6): ICOS IL13 IL4 IL5 PTGDR2 PTPRC
